Gene lists read by software from the paper's tables and supplementary files (Rummagene). Names were converted to human gene symbols, whatever the organism studied; row order is not kept.

Genes (1933): A1BG A1CF A2M AADAC AAK1 ABAT ABCA1 ABCB4 ABCC3 ABHD2 ABRACL ACAA1 ACAA2 ACACB ACADM ACADS ACADSB ACADVL ACAP1 ACAT1 ACAT2 ACO1 ACOT13 ACOX1 ACP1 ACP5 ACSL1 ACSM2A ACSM2B ACSM5 ACTA2 ACTB ACTG1 ACTN1 ACTN4 ACTR2 ACTR3 ADGRG6 ADH1A ADH1B ADH1C ADH4 ADH5 ADH6 ADI1 ADIRF ADRM1 AFM AGPAT2 AGT AGXT AHNAK AHSG AHSP AIF1 AIG1 AIMP1 AK3 AK4 AKAP9 AKR1A1 AKR1B1 AKR1B10 AKR1C1 AKR1C2 AKR1C4 ALAS1 ALAS2 ALB ALDH1A1 ALDH1L1 ALDH2 ALDH4A1 ALDH6A1 ALDOA ALDOB ALKBH7 ALOX5AP AMBP AMFR ANAPC11 ANAPC16 ANG ANGPTL3 ANGPTL8 ANKRD12 ANP32A ANP32B ANP32E ANPEP ANXA1 ANXA11 ANXA2 ANXA4 ANXA5 ANXA6 AOX1 AP1S2 AP2M1 AP2S1 APCS APLP2 APMAP APOA1 APOA2 APOA4 APOA5 APOB APOC1 APOC2 APOC3 APOE APOF APOH APOM APP APRT AQP1 AQP3 AQP9 AR AREG ARF1 ARF4 ARF6 ARG1 ARGLU1 ARHGDIA ARHGDIB ARL4A ARL4C ARL5A ARL6IP1 ARL6IP4 ARL6IP5 ARLN ARPC1B ARPC2 ARPC3 ARPC4 ARPC5 ARPC5L ARRDC3 ASAH1 ASGR1 ASGR2 ASL ASS1 ATF4 ATF5 ATOX1 ATP1A1 ATP1B1 ATP1B3 ATP5F1A ATP5F1B ATP5F1C ATP5F1D ATP5F1E ATP5IF1 ATP5MC1 ATP5MC2 ATP5MC3 ATP5ME ATP5MF ATP5MG ATP5MJ ATP5MK ATP5PB ATP5PD ATP5PF ATP5PO ATP6AP2 ATP6V0B ATP6V0E1 ATP6V1F ATP6V1G1 ATRAID AUP1 AURKAIP1 AZGP1 B2M B4GALT1 BAAT BANF1 BAX BBLN BCAP31 BCHE BEX3 BGN BHMT BHMT2 BIRC2 BIRC5 BKGD BLOC1S1 BLVRB BNIP3 BNIP3L BRD2 BRI3 BRK1 BSG BST2 BTF3 BTG1 BTG2 BUB3 BZW1 C11orf58 C11orf96 C12orf57 C12orf75 C19orf53 C1QA C1QB C1QBP C1QC C1R C1S C1orf162 C1orf56 C2 C3 C4BPA C4BPB C5 C6 C6orf62 C7 C8A C8B C8G C9 CA1 CA2 CALCRL CALD1 CALHM6 CALM1 CALM2 CALM3 CALR CAMK2N1 CAMTA1 CANX CAP1 CAPNS1 CAPZA1 CAPZA2 CAPZB CARHSP1 CASP4 CAST CAT CAV1 CAVIN1 CAVIN2 CBR1 CBX3 CCDC167 CCDC85B CCL14 CCL16 CCL21 CCL23 CCL3 CCL3L3 CCL4 CCL4L2 CCL5 CCN1 CCN2 CCND1 CCND2 CCND3 CCNI CCNL1 CCS CCT3 CCT4 CCT6A CCT7 CCT8 CD14 CD151 CD163 CD164 CD2 CD24 CD247 CD27 CD302 CD320 CD36 CD37 CD38 CD3D CD3E CD4 CD44 CD48 CD52 CD53 CD59 CD5L CD63 CD68 CD69 CD7 CD74 CD79A CD81 CD9 CD99 CDC37 CDC42 CDC42SE1 CDK2AP2 CDV3 CEBPB CEBPD CELF1 CELF2 CERS2 CES1 CES2 CFB CFD CFH CFHR1 CFHR3 CFHR4 CFI CFL1 CFLAR CFP CHCHD10 CHCHD2 CHCHD5 CHMP2A CHP1 CHPT1 CHST12 CHURC1 CIAO2A CIAO2B CIB1 CIDEB CIRBP CISD1 CISD2 CISD3 CITED2 CKLF CKS1B CKS2 CLDN5 CLEC14A CLEC1B CLEC2B CLEC4G CLEC4M CLEC7A CLIC1 CLPTM1L CLTA CLTC CLU CMC1 CMPK1 CMTM6 CNBP CNIH1 CNN2 CNN3 CNPY2 COA3 COA4 COL18A1 COL1A1 COL1A2 COL3A1 COMMD6 COMT COPE COPS9 CORO1A COTL1 COX14 COX17 COX20 COX4I1 COX5A COX5B COX6A1 COX6B1 COX6C COX7A1 COX7A2 COX7A2L COX7B COX7C COX8A COXFA4 CP CPB2 CPE CPEB4 CPM CPS1 CPVL CREG1 CRELD2 CRHBP CRIM1 CRIP1 CRIP2 CRLS1 CRP CRYL1 CRYZ CSDE1 CSF1R CSNK1A1 CSNK2B CST3 CST7 CSTA CSTB CTNNAL1 CTNNB1 CTSB CTSC CTSD CTSH CTSL CTSS CTSW CTSZ CUTA CWC15 CXCL1 CXCL10 CXCL12 CXCL13 CXCL16 CXCL2 CXCL3 CXCL8 CXCR4 CYB5A CYB5R3 CYBA CYBB CYC1 CYCS CYP27A1 CYP2A6 CYP2A7 CYP2B6 CYP2C8 CYP2C9 CYP2D6 CYP2E1 CYP3A4 CYP3A5 CYP3A7 CYP4A11 CYP4F3 CYP8B1 CYRIB CYSTM1 DAD1 DAZAP2 DBI DCN DCTN3 DCXR DDIT4 DDOST DDT DDX17 DDX18 DDX21 DDX24 DDX39A DDX3X DDX46 DDX5 DECR1 DEFA3 DEFB1 DEK DEPP1 DERL1 DERL3 DGCR6L DHCR24 DHRS3 DHRS4L2 DHRS7 DHTKD1 DMAC1 DNAJA1 DNAJB1 DNAJB11 DNAJB9 DNAJC15 DNAJC19 DNAJC3 DNASE1L3 DNPH1 DPM3 DPYS DPYSL2 DRAP1 DSTN DUSP1 DUSP2 DUSP23 DUSP6 DUT DYNC1I2 DYNLL1 DYNLRB1 DYNLT1 EBNA1BP2 EBP EBPL ECH1 ECHDC2 ECHS1 ECI1 ECI2 EDF1 EDN1 EEF1A1 EEF1B2 EEF1D EEF2 EGFL7 EGR1 EHHADH EI24 EID1 EIF1 EIF1AX EIF1AY EIF1B EIF2S2 EIF3A EIF3D EIF3E EIF3F EIF3G EIF3H EIF3I EIF3J EIF3K EIF3L EIF3M EIF4A1 EIF4A2 EIF4B EIF4EBP2 EIF4G2 EIF5 EIF5A EIF5B EIF6 ELF3 ELOB ELOC EMC6 EMP2 EMP3 ENG ENO1 ENSA ENY2 EPAS1 EPHX1 ERG28 ERGIC1 ERGIC3 ERH ERLEC1 ERP29 ERRFI1 ESD ESRRA ETFA ETFB ETNK2 ETS1 ETS2 EVI2B EVL F10 F12 F2 F2R F5 F8 F9 FABP1 FABP4 FABP5 FAH FAM107B FAM120A FAM133B FAM162A FAM167B FAM174C FAM177A1 FASN FAU FBL FBP1 FCER1G FCGR2B FCGR3A FCGRT FCN1 FCN2 FCN3 FDFT1 FDPS FDX1 FGA FGB FGFBP2 FGG FGGY FGL1 FGL2 FIS1 FKBP11 FKBP1A FKBP2 FKBP5 FKBP8 FMO3 FMO5 FN1 FNBP1 FOS FOSB FOXP1 FRG1 FTCD FTH1 FTL FUOM FUS FXYD1 FXYD2 FXYD5 FYB1 FYN G0S2 G3BP1 G6PC1 GABARAPL2 GADD45B GADD45G GADD45GIP1 GAMT GAPDH GATM GC GCHFR GCSH GDI2 GGH GHITM GIMAP4 GIMAP7 GJA4 GJB1 GLO1 GLRX GLRX5 GLUD1 GLUL GLYAT GLYATL1 GMFG GNAI2 GNAS GNB2 GNG11 GNG5 GNLY GNMT GOLIM4 GPAM GPSM3 GPT GPX1 GPX2 GPX3 GPX4 GRHPR GRINA GRN GSN GSTA1 GSTA2 GSTK1 GSTO1 GSTP1 GSTZ1 GTF2A2 GTF2H5 GTF3A GTF3C6 GUK1 GYPA GYPB GYPC GZMA GZMB GZMH GZMK H1-0 H1-10 H1-2 H2AJ H2AZ1 H2AZ2 H3-3A H3-3B H4C3 HAAO HABP2 HACD3 HADH HADHA HADHB HAGH HAMP HAO1 HAO2 HAX1 HBA1 HBA2 HBB HBD HBM HCLS1 HCST HDGF HDLBP HEBP1 HEBP2 HEMGN HERPUD1 HES1 HGD HIF1A HIGD1A HIGD2A HINT1 HINT2 HIPK2 HJV HLA-A HLA-B HLA-C HLA-DMA HLA-DPA1 HLA-DPB1 HLA-DQA1 HLA-DQB1 HLA-DRA HLA-DRB1 HLA-DRB5 HLA-E HLA-F HM13 HMGA1 HMGB1 HMGB2 HMGCS1 HMGCS2 HMGN1 HMGN2 HMGN3 HMOX1 HNF4A HNMT HNRNPA0 HNRNPA1 HNRNPA2B1 HNRNPA3 HNRNPAB HNRNPC HNRNPD HNRNPDL HNRNPF HNRNPH1 HNRNPK HNRNPM HNRNPR HNRNPU HOPX HP HP1BP3 HPD HPGD HPN HPR HPX HRG HSBP1 HSD11B1 HSD17B10 HSD17B11 HSD17B12 HSD17B4 HSD17B6 HSP90AA1 HSP90AB1 HSP90B1 HSPA1A HSPA5 HSPA8 HSPA9 HSPB1 HSPD1 HSPE1 HSPG2 HYAL2 ICAM3 ID1 ID2 ID3 IDH1 IDH2 IDI1 IER2 IER3IP1 IFI16 IFI27 IFI27L2 IFITM1 IFITM2 IFITM3 IFNGR1 IGF1 IGF2 IGFBP1 IGFBP2 IGFBP3 IGFBP4 IGFBP7 IGL IGLL5 IL13RA1 IL1R1 IL1R2 IL1RAP IL2RB IL32 IL33 IL6ST IL7R INMT INSIG1 INSR IQGAP1 IQGAP2 IRF1 IRF2BP2 ISCU ISG20 ISOC2 ITGB1 ITGB2 ITIH1 ITIH2 ITIH3 ITLN1 ITM2B ITM2C JAK1 JCHAIN JPT1 JTB JUN JUNB JUND KCTD12 KDELR1 KDELR2 KGD4 KHDRBS1 KHK KIF22 KLF2 KLF4 KLF6 KLF9 KLKB1 KLRB1 KLRC1 KLRD1 KLRF1 KNG1 KPNA2 KPNB1 KRT10 KRT18 KRT19 KRT7 KRT8 KRTCAP2 KTN1 LAMP1 LAMP2 LAMTOR1 LAMTOR2 LAMTOR4 LAMTOR5 LAPTM4A LAPTM5 LARP7 LBP LCAT LCN2 LCP1 LDB2 LDHA LDHB LEAP2 LEPR LEPROT LGALS1 LGALS2 LGALS3 LGALS4 LGMN LIFR LIMD2 LIMS2 LIPA LITAF LMAN1 LMAN2 LMNA LMO4 LONP2 LRG1 LRP1 LRPAP1 LRRC59 LRRFIP1 LSM2 LSM3 LSM4 LSM5 LSM7 LSM8 LSP1 LST1 LTAP1 LTB LY6E LY96 LYAR LYPD2 LYVE1 LYZ MACROH2A1 MAF MAFB MAN1A1 MANF MAOA MAOB MAP1LC3B MAP2K1 MARCKS MARCKSL1 MARCO MASP2 MAT1A MBL2 MBNL1 MCL1 MCRIP2 MDH1 MDH2 MEF2C MEIS2 MESD METAP2 METTL9 MFSD2A MGAT1 MGMT MGP MGST1 MGST2 MGST3 MICOS10 MICOS13 MIDN MIF MKKS MLEC MLF2 MLXIPL MMAB MMADHC MMRN1 MNDA MORF4L1 MORF4L2 MPC1 MPC2 MPEG1 MPHOSPH8 MPST MRC1 MRFAP1 MRPL12 MRPL14 MRPL20 MRPL23 MRPL27 MRPL33 MRPL34 MRPL37 MRPL40 MRPL41 MRPL51 MRPL52 MRPL54 MRPL55 MRPL57 MRPS12 MRPS15 MRPS16 MRPS18C MRPS21 MRPS33 MRPS34 MS4A4A MS4A6A MS4A7 MSMO1 MSN MSR1 MSRB1 MSRB2 MST1 MT-ATP6 MT-ATP8 MT-CO1 MT-CO2 MT-CO3 MT-CYB MT-ND1 MT-ND2 MT-ND3 MT-ND4 MT-ND4L MT-ND5 MT-ND6 MT1A MT1B MT1E MT1F MT1G MT1H MT1M MT1X MT2A MTCH2 MTDH MTHFS MTIF3 MTLN MTPN MTTP MUC1 MUC5B MYADM MYDGF MYH9 MYL12A MYL12B MYL6 MYL9 MYLK MYO1B MYO1F MZB1 MZT2A MZT2B N4BP2L2 NAA38 NACA NADK2 NAMPT NAP1L1 NBEAL1 NCOA4 NCOR1 NCOR2 NDFIP1 NDRG2 NDUFA1 NDUFA10 NDUFA11 NDUFA12 NDUFA13 NDUFA2 NDUFA3 NDUFA5 NDUFA6 NDUFAB1 NDUFAF3 NDUFAF8 NDUFB1 NDUFB10 NDUFB11 NDUFB2 NDUFB3 NDUFB4 NDUFB5 NDUFB6 NDUFB7 NDUFB8 NDUFB9 NDUFC1 NDUFC2 NDUFS2 NDUFS4 NDUFS5 NDUFS6 NDUFS7 NDUFS8 NDUFV1 NDUFV2 NDUFV3 NEDD8 NENF NFE2L2 NFIA NFIB NFIC NFKBIA NHERF1 NHERF2 NHP2 NIT2 NKG7 NME1 NMT1 NNMT NNT NOL7 NONO NOP10 NOP53 NPC2 NPDC1 NPM1 NQO2 NR2F1 NR2F2 NR3C1 NR4A1 NR4A2 NRP2 NSA2 NSRP1 NTHL1 NTN4 NUCB1 NUCB2 NUCKS1 NUCLEOLIN NUDC NUDT5 NUDT8 NUPR1 OAF OAT OAZ1 OCIAD1 OCIAD2 OIT3 ORM1 ORM2 OS9 OST4 OSTC OXA1L P4HB PA2G4 PABPC1 PABPC4 PAH PAIP2 PAPOLA PARK7 PARP1 PBLD PC PCBD1 PCBP1 PCBP2 PCK1 PCK2 PCLAF PCNA PCSK6 PCSK7 PDCD5 PDIA3 PDIA4 PDIA6 PDK4 PDLIM1 PDLIM5 PEBP1 PECAM1 PEMT PEPD PERP PET100 PF4 PFDN2 PFDN5 PFN1 PGAM1 PGK1 PGLS PGLYRP2 PGM1 PGRMC1 PHB1 PHB2 PHPT1 PIGR PIK3R1 PIM2 PIN4 PIP4K2A PIPOX PKM PLA2G2A PLAAT3 PLAAT4 PLAC8 PLD3 PLG PLIN2 PLP2 PLPP1 PLPP3 PLTP PMVK PNISR PNKD PNRC1 POLE4 POLR1D POLR2E POLR2F POLR2I POLR2J POLR2J3 POLR2K POLR2L POMP PON1 PON2 PON3 POR POSTN PPA1 PPBP PPDPF PPIA PPIB PPIG PPP1CA PPP1CB PPP1CC PPP1R14A PPP1R15A PPP1R16A PPP1R18 PPP1R1A PPP2R5C PPP4C PPT1 PRAP1 PRCP PRDX1 PRDX2 PRDX3 PRDX4 PRDX5 PRDX6 PRELID1 PRF1 PRG4 PRKAR1A PRMT1 PRMT2 PROC PROS1 PROX1 PRPF38B PRR13 PRRC2C PRSS23 PRXL2A PSAP PSMA1 PSMA2 PSMA3 PSMA4 PSMA5 PSMA7 PSMB1 PSMB2 PSMB3 PSMB4 PSMB5 PSMB6 PSMB7 PSMB8 PSMB9 PSMC1 PSMC3 PSMC5 PSMD4 PSMD7 PSMD8 PSME1 PSME2 PTGDS PTGES3 PTGR1 PTMA PTMS PTP4A1 PTP4A2 PTPRB PTPRC PTTG1 PXMP2 PYCARD PYURF QDPR QPRT RAB11A RAB13 RAB1A RAB2A RAB32 RAB5C RAB5IF RAB7A RABAC1 RAC1 RAC2 RACK1 RAD23A RAD23B RALY RAMP1 RAMP2 RAMP3 RAN RANBP1 RAP1A RARRES2 RBIS RBM25 RBM3 RBM39 RBM8A RBMX RBP1 RBP4 RBP5 RBP7 RBX1 RCAN1 RCL1 RDH11 RDH16 RDX REEP5 REEP6 RER1 REX1BD RGS1 RGS10 RGS2 RHEB RHOA RHOB RHOC RHOG RIDA RNASE1 RNASE6 RNASEH2C RNASET2 RND3 RNF130 RNF145 RNF181 RNF213 RNF7 RNH1 ROMO1 RPA3 RPL10 RPL10A RPL11 RPL12 RPL13 RPL13A RPL14 RPL15 RPL17 RPL18 RPL18A RPL19 RPL21 RPL22 RPL22L1 RPL23 RPL23A RPL24 RPL26 RPL27 RPL27A RPL28 RPL29 RPL3 RPL30 RPL31 RPL32 RPL34 RPL35 RPL35A RPL36 RPL36A RPL36AL RPL37 RPL37A RPL38 RPL39 RPL4 RPL41 RPL5 RPL6 RPL7 RPL7A RPL8 RPL9 RPLP0 RPLP1 RPLP2 RPN1 RPN2 RPS10 RPS11 RPS12 RPS13 RPS14 RPS15 RPS15A RPS16 RPS17 RPS18 RPS19 RPS19BP1 RPS2 RPS20 RPS21 RPS23 RPS24 RPS25 RPS26 RPS27 RPS27A RPS27L RPS28 RPS29 RPS3 RPS3A RPS4X RPS4Y1 RPS5 RPS6 RPS7 RPS8 RPS9 RPSA RRBP1 RRM2 RSL1D1 RSL24D1 RSPO3 RTF1 RTN4 RTRAF RWDD1 RXRA S100A10 S100A11 S100A12 S100A13 S100A16 S100A4 S100A6 S100A8 S100A9 SAA1 SAA2 SAA4 SAP18 SAR1B SARAF SAT1 SAT2 SC5D SCAF11 SCAND1 SCCPDH SCD SCGB3A1 SCP2 SDC1 SDC2 SDC4 SDCBP SDF2L1 SDF4 SDHB SDHC SDHD SDS SEC11A SEC11C SEC14L1 SEC61A1 SEC61B SEC61G SEC62 SELENBP1 SELENOF SELENOH SELENOK SELENOP SELENOS SELENOT SELENOW SEPTIN7 SERBP1 SERF2 SERINC1 SERINC3 SERP1 SERPINA1 SERPINA10 SERPINA11 SERPINA4 SERPINA5 SERPINA6 SERPINA7 SERPINB1 SERPINB6 SERPINC1 SERPIND1 SERPINF1 SERPINF2 SERPING1 SET SF1 SF3B2 SF3B5 SF3B6 SFPQ SGK1 SH3BGRL SH3BGRL3 SH3BP5 SH3GLB1 SHMT1 SHMT2 SIGIRR SIVA1 SKP1 SLC13A5 SLC22A1 SLC22A7 SLC25A1 SLC25A3 SLC25A37 SLC25A39 SLC25A47 SLC25A5 SLC25A6 SLC27A2 SLC27A5 SLC2A2 SLC38A2 SLC38A4 SLC39A14 SLC40A1 SLC44A1 SLC4A1 SLC7A2 SLC7A7 SLCO1B3 SLCO2B1 SLIRP SLPI SMAP2 SMC4 SMDT1 SMIM14 SMIM19 SMIM26 SMLR1 SNCA SNCG SNRPB SNRPB2 SNRPC SNRPD1 SNRPD2 SNRPD3 SNRPE SNRPF SNRPG SNU13 SNX10 SNX3 SNX5 SOCS3 SOD1 SOD2 SON SORBS2 SORD SOX18 SOX4 SPARC SPARCL1 SPATS2L SPCS1 SPCS2 SPCS3 SPI1 SPINK1 SPON2 SPP1 SPP2 SPRY1 SPTBN1 SQSTM1 SRGN SRM SRP14 SRP72 SRP9 SRPX SRRM1 SRRM2 SRSF11 SRSF2 SRSF3 SRSF5 SRSF7 SRSF9 SSBP1 SSR1 SSR2 SSR3 SSR4 SSU72 ST13 ST6GAL1 STAB1 STARD10 STMN1 STMP1 STOM STOML2 STUB1 SUB1 SUCLG1 SUCLG2 SULT1A1 SULT2A1 SUMO1 SUMO2 SUMO3 SUPT4H1 SURF1 SURF4 SVIP SYAP1 SYF2 TACC1 TAGLN TAGLN2 TALDO1 TAPBP TAT TAX1BP1 TBCA TCEA1 TCEA3 TCEAL4 TCEAL8 TCEAL9 TCF25 TCF4 TCIM TCN2 TCP1 TDO2 TECR TERF2IP TF TFF1 TFF2 TFF3 TFPI TFR2 TGFBI TGFBR2 TGFBR3 TGM2 TGOLN2 TIMM10 TIMM13 TIMM17A TIMM8B TIMP1 TIMP2 TIMP3 TKT TLCD4 TLE5 TM4SF1 TM4SF4 TM4SF5 TM7SF2 TM9SF2 TM9SF3 TMA7 TMBIM6 TMCO1 TMED10 TMED2 TMED9 TMEM123 TMEM141 TMEM147 TMEM14B TMEM14C TMEM160 TMEM167A TMEM176A TMEM176B TMEM205 TMEM208 TMEM219 TMEM220 TMEM230 TMEM256 TMEM258 TMEM37 TMEM50A TMEM59 TMEM97 TMSB10 TMSB4X TMT1A TNFRSF17 TNFRSF1A TNFSF10 TNRC6B TOB1 TOMM20 TOMM22 TOMM5 TOMM7 TOP1 TOP2A TOR1AIP2 TP53INP1 TPI1 TPM1 TPM2 TPM3 TPM4 TPP1 TPRKB TPSAB1 TPSB2 TPT1 TRA2B TRAM1 TRAPPC1 TRAPPC2L TRIR TRMT112 TSC22D3 TSKU TSPAN7 TSPO TST TSTD1 TTC36 TTC39C TTR TUBA1B TUBA1C TUBA4A TUBB TUBB4B TUFM TXN TXN2 TXNDC17 TXNIP TXNL4A TYMP TYMS TYROBP UBA52 UBB UBC UBE2B UBE2C UBE2D2 UBE2D3 UBE2G1 UBE2I UBE2J1 UBE2L3 UBE2S UBL5 UBXN1 UBXN4 UCP2 UFC1 UFM1 UGDH UGP2 UGT2B10 UGT2B15 UGT2B4 UGT2B7 UQCC2 UQCR10 UQCR11 UQCRB UQCRC1 UQCRC2 UQCRFS1 UQCRH UQCRQ UROD UXT VAMP2 VAMP5 VAMP8 VAPA VCAM1 VCAN VCP VDAC1 VDAC2 VIM VKORC1 VMP1 VOPP1 VPS28 VPS29 VSIG4 VSIR VTN VWF WASF2 WDR1 WDR83OS WSB1 XBP1 XCL2 XRCC5 XRCC6 YBX1 YBX3 YIF1A YPEL3 YWHAB YWHAE YWHAH YWHAQ YWHAZ YY1 ZC3H13 ZC3H15 ZEB2 ZFAND5 ZFAND6 ZFP36 ZFP36L1 ZFP36L2 ZNF593 ZNF706 ZNHIT1
Column: 41467_2025_57157_MOESM4_ESM.xlsx-Human_Liver_loading-Factor_loading_tables_for_the_human_liver_dataset_Figure_5e-5h_Columns_represent_Factors_1-30

Genes (1717): AATF ABCF1 ABRACL ACADVL ACAT1 ACP1 ACTB ACTG1 ACTN1 ACTN4 ACTR2 ACTR3 ADAM9 ADGRF1 ADH5 ADI1 ADIRF ADISSP ADK ADRM1 AGR2 AHCY AHNAK AHNAK2 AHSA1 AIMP1 AIMP2 AIP AK2 AK4 AK6 AKR1B1 AKR1B10 AKR1C1 AKR1C2 AKR1C3 ALCAM ALDH3A1 ALDOA ALG3 ALKBH7 ANAPC11 ANAPC16 ANGPTL4 ANKRD11 ANLN ANP32A ANP32B ANP32E ANTKMT ANXA1 ANXA11 ANXA2 ANXA3 ANXA5 ANXA7 AOPEP AP1S1 AP2B1 AP2M1 AP2S1 AP3S1 APEX1 APLP2 APRT AREG ARF1 ARF4 ARF6 ARHGAP29 ARHGDIA ARHGDIB ARL2 ARL4A ARL6IP1 ARLN ARPC1A ARPC2 ARPC3 ARPC5 ARPC5L ASAP1 ASPH ASPM ATF4 ATG101 ATG12 ATG3 ATIC ATOX1 ATP1B1 ATP1B3 ATP5F1A ATP5F1B ATP5F1C ATP5F1D ATP5F1E ATP5IF1 ATP5MC1 ATP5MC2 ATP5MC3 ATP5ME ATP5MF ATP5MG ATP5MJ ATP5MK ATP5PB ATP5PD ATP5PF ATP5PO ATP6V0B ATP6V0E1 ATP6V1C1 ATP6V1D ATP6V1F ATP6V1G1 ATRAID ATRX AUP1 AURKA AURKAIP1 AURKB AXL AZIN1 B2M BABAM1 BANF1 BASP1 BAX BAZ1A BBLN BBX BCAP31 BCAS2 BCL7C BEX3 BIRC3 BIRC5 BLOC1S1 BLVRB BNIP3 BOD1 BOLA3 BRI3 BRIX1 BRK1 BSG BST2 BTF3 BTF3L4 BTG1 BTG3 BUB3 BUD23 BUD31 BZW1 BZW2 C11orf24 C11orf58 C12orf57 C12orf75 C14orf119 C19orf53 C1QBP C1S CACYBP CALD1 CALM1 CALM2 CALM3 CALR CALU CANX CAP1 CAPG CAPN2 CAPZA1 CAPZA2 CAPZB CARHSP1 CAST CAV1 CAV2 CAVIN1 CAVIN3 CBR1 CBX1 CBX3 CBX5 CCDC124 CCDC59 CCDC80 CCDC85B CCL2 CCN1 CCN5 CCNA2 CCNB1 CCNB2 CCNC CCND1 CCNI CCNQ CCT2 CCT3 CCT4 CCT5 CCT6A CCT7 CCT8 CD151 CD24 CD320 CD44 CD47 CD55 CD59 CD63 CD74 CD9 CD99 CDA CDC123 CDC20 CDC37 CDC42 CDCA3 CDCA4 CDK1 CDK2AP2 CDK4 CDK6 CDKN2A CDKN3 CDV3 CEBPD CENPA CENPE CENPF CENPN CENPV CENPW CENPX CETN2 CFAP251 CFDP1 CFL1 CFL2 CHCHD1 CHCHD10 CHCHD2 CHCHD3 CHCHD7 CHLSN CHMP2A CHMP5 CHORDC1 CHTOP CIAO2B CIB1 CINP CIRBP CISD1 CISD3 CKB CKLF CKS1B CKS2 CLDN11 CLDN4 CLDN7 CLIC1 CLIC3 CLNS1A CLPP CLTA CLTB CLTC CLU CMSS1 CNBP CNIH4 CNN3 CNPY2 COA3 COA4 COA6 COA8 COL1A1 COMMD4 COMMD6 COMT COPE COPRS COPS3 COPS5 COPS6 COPS8 COPS9 COPZ1 CORO1B CORO1C COTL1 COX14 COX17 COX20 COX4I1 COX5A COX5B COX6A1 COX6B1 COX6C COX7A2 COX7A2L COX7B COX7C COX8A COXFA4 COXFA4L3 CPD CPNE3 CRABP2 CSDE1 CSE1L CSNK2B CST3 CST6 CSTB CTDNEP1 CTHRC1 CTNNA1 CTNNAL1 CTSA CTSB CTSC CTSD CTSL CTTN CUTA CWC15 CXADR CXCL1 CXCL2 CXCL3 CXCL5 CXCL6 CXCL8 CXXC5 CYB5A CYBA CYC1 CYCS CYP1B1 CYRIB DAD1 DAP3 DARS1 DBI DCBLD2 DCTN3 DCTPP1 DCUN1D5 DDIT4 DDRGK1 DDT DDX1 DDX18 DDX21 DDX24 DDX27 DDX39A DDX46 DDX5 DDX56 DEF8 DEK DENR DEPDC1 DERA DGUOK DHRS2 DHRS7 DHX36 DIO2 DKC1 DKK1 DLGAP5 DMAC1 DMKN DNAJA1 DNAJB6 DNAJC19 DNAJC2 DNAJC7 DNAJC8 DNMT1 DNPH1 DNTTIP2 DPM1 DPY30 DRAP1 DSP DST DSTN DTD1 DTYMK DUSP1 DUSP14 DUSP23 DUT DYNC1H1 DYNC2I2 DYNLL1 DYNLRB1 DYNLT1 EBNA1BP2 EBP EBPL ECH1 ECHS1 ECSIT EDF1 EEF1A1 EEF1B2 EEF1D EEF1E1 EEF2 EFEMP1 EFHD2 EGFR EI24 EID1 EIF1 EIF1AX EIF2S1 EIF2S2 EIF3A EIF3B EIF3D EIF3E EIF3F EIF3G EIF3H EIF3I EIF3J EIF3K EIF3M EIF4A2 EIF4A3 EIF4EBP1 EIF4G1 EIF4G2 EIF4H EIF5 EIF5A EIF5B EIF6 ELOB ELOC ELOF1 ELP5 EMC4 EMC6 EMC7 EMC8 EMG1 EMP2 EMP3 ENAH ENO1 ENSA ENY2 EPCAM EPHX1 EPN1 EPRS1 ERBIN EREG ERGIC2 ERGIC3 ERH ERO1A ERP29 ERRFI1 ESF1 ETFB EXOSC3 EZR F3 FAM120A FAM162A FAM174C FAM177A1 FAM50A FARSA FASTKD4 FAT1 FAU FBL FBXO32 FDPS FEN1 FEZ2 FH FHL2 FIBP FIS1 FKBP1A FKBP2 FKBP3 FKBP4 FKBP8 FLNA FLNC FN1 FOSL1 FSCN1 FTH1 FTL FUNDC2 FUS FXR1 FXYD5 G0S2 G3BP1 G6PD GABARAPL2 GADD45A GADD45GIP1 GAL GAPDH GAR1 GARS1 GCLM GEMIN6 GET3 GGCT GGH GHITM GLIPR1 GLO1 GLRX GLRX3 GLRX5 GLS GMNN GNAI2 GNAS GNB2 GNG11 GNG5 GNL3 GNS GOLM1 GPATCH4 GPRC5A GPX1 GPX2 GPX3 GPX4 GPX8 GRHPR GRN GRPEL1 GRSF1 GSPT1 GSTK1 GSTO1 GSTP1 GTF2A2 GTF2H5 GTF3A GTF3C6 GUK1 H1-0 H1-2 H1-3 H2AJ H2AX H2AZ1 H2AZ2 H3-3B H4C3 HACD1 HACD3 HAX1 HCFC1R1 HDAC2 HDDC2 HDGF HDLBP HES4 HEXB HIF1A HIGD2A HIKESHI HINT1 HINT2 HLA-A HLA-B HLA-C HLA-DMA HLA-DPA1 HLA-DPB1 HLA-DQA1 HLA-DQB1 HLA-DRA HLA-DRB1 HLA-DRB5 HLA-E HM13 HMGA1 HMGB1 HMGB2 HMGB3 HMGN1 HMGN3 HMMR HMOX1 HMOX2 HNRNPA0 HNRNPA1 HNRNPA2B1 HNRNPA3 HNRNPAB HNRNPC HNRNPD HNRNPDL HNRNPF HNRNPH1 HNRNPH3 HNRNPK HNRNPM HNRNPR HNRNPU HNRNPUL1 HPCAL1 HPRT1 HSBP1 HSD17B10 HSP90AA1 HSP90AB1 HSP90B1 HSPA1A HSPA4 HSPA5 HSPA8 HSPA9 HSPB1 HSPBP1 HSPD1 HSPE1 HSPH1 HTATIP2 ID1 ID3 IDH3B IDH3G IDO1 IER2 IER3 IFI16 IFI27 IFI27L2 IFITM2 IFITM3 IFNGR1 IFRD2 IFT25 IFT57 IGFBP3 IGFBP6 IGFBP7 IL11 IL32 IL6ST ILF2 ILF3 IMP3 IMP4 IMPDH2 IRAK1 ISCA2 ISCU ISG15 ISOC2 ITGA6 ITGAE ITGB1 ITGB1BP1 ITM2B ITPA JAK1 JPT1 JTB JUN JUNB KARS1 KDELR2 KGD4 KHDRBS1 KIF20B KIF5B KLF6 KNSTRN KPNA2 KPNB1 KRT10 KRT18 KRT19 KRT7 KRT8 KRT81 KRTAP2-3 KTN1 KXD1 KYNU LAD1 LAGE3 LAMB3 LAMC2 LAMTOR1 LAMTOR2 LAMTOR4 LAMTOR5 LANCL2 LAPTM4A LAPTM4B LARP1 LCN2 LDHA LDHB LEPROT LGALS1 LGALS3 LGALS3BP LIMA1 LMAN1 LMAN2 LMNA LOX LPP LRPAP1 LRRC59 LRRFIP1 LSM1 LSM2 LSM3 LSM4 LSM5 LSM6 LSM7 LSM8 LTAP1 LUC7L3 LY6E LY6K LYAR MACROH2A1 MAD2L1 MAGOH MAGOHB MAL2 MALSU1 MANF MAP1B MAP1LC3B MAP2K3 MAP7D3 MAPRE1 MARCKS MARCKSL1 MBOAT7 MCFD2 MCM7 MCRIP2 MCTS1 MDH1 MDH2 MDK MEA1 MED10 MET METAP2 METTL26 METTL5 METTL9 MGLL MGST1 MGST3 MICOS13 MIF MIX23 MKI67 MKKS MLEC MLF2 MMADHC MMP7 MORF4L1 MORF4L2 MPC1 MPC2 MPG MPLKIP MRFAP1 MRPL11 MRPL12 MRPL13 MRPL14 MRPL15 MRPL16 MRPL17 MRPL18 MRPL19 MRPL20 MRPL21 MRPL22 MRPL23 MRPL24 MRPL27 MRPL28 MRPL3 MRPL32 MRPL33 MRPL34 MRPL36 MRPL37 MRPL4 MRPL40 MRPL41 MRPL42 MRPL43 MRPL47 MRPL51 MRPL52 MRPL54 MRPL55 MRPL57 MRPL58 MRPL9 MRPS12 MRPS15 MRPS16 MRPS18B MRPS18C MRPS2 MRPS21 MRPS22 MRPS23 MRPS26 MRPS33 MRPS34 MRPS35 MRPS5 MRPS6 MRPS7 MRTO4 MSN MT1A MT1E MT1X MT2A MTCH1 MTCH2 MTDH MTHFD2 MTLN MTPN MUC1 MYBL1 MYC MYDGF MYH9 MYL12A MYL12B MYL6 MYL6B MYL9 MYOF MZT2A MZT2B NAA10 NAA20 NAA38 NACA NACA2 NAE1 NAMPT NANS NAP1L1 NASP NAXE NBDY NCBP2AS2 NCOR1 NDUFA1 NDUFA10 NDUFA11 NDUFA12 NDUFA2 NDUFA3 NDUFA5 NDUFA6 NDUFA8 NDUFA9 NDUFAB1 NDUFAF2 NDUFAF3 NDUFAF8 NDUFB1 NDUFB10 NDUFB11 NDUFB2 NDUFB3 NDUFB4 NDUFB5 NDUFB6 NDUFB7 NDUFB8 NDUFB9 NDUFC1 NDUFC2 NDUFS3 NDUFS4 NDUFS5 NDUFS6 NDUFS7 NDUFS8 NDUFV1 NEDD8 NELFE NENF NEXN NFE2L2 NFIC NFKBIA NHP2 NICOL1 NIFK NIP7 NME1 NME4 NMRAL1 NNMT NOB1 NOL7 NOLC1 NONO NOP10 NOP16 NOP53 NOP56 NOP58 NOPCHAP1 NPC2 NPM1 NPM3 NQO1 NQO2 NSA2 NSFL1C NT5C3B NT5E NTMT1 NUCB2 NUCKS1 NUCLEOLIN NUDC NUDCD2 NUDT1 NUDT21 NUDT5 NUF2 NUP37 NUSAP1 NUTF2 NXT1 OASL OAZ1 OCIAD1 OCIAD2 ODC1 OLA1 ORMDL2 OS9 OST4 OSTC P4HB PA2G4 PABPC1 PAFAH1B3 PAICS PAK2 PALLD PAPOLA PARK7 PARL PARP1 PAWR PAXX PBDC1 PBK PCBD1 PCBP1 PCBP2 PCLAF PCMT1 PCNA PDAP1 PDCD2 PDCD5 PDCD6 PDHA1 PDIA3 PDIA4 PDIA6 PDLIM1 PDLIM4 PDLIM7 PDXK PDZD11 PDZK1IP1 PEBP1 PEG10 PERP PFDN1 PFDN2 PFDN4 PFDN5 PFDN6 PFKP PFN1 PFN2 PGD PGK1 PGLS PGP PGRMC1 PHB1 PHB2 PHF19 PHLDA1 PHLDA2 PHPT1 PIN1 PIN4 PIP4K2C PITX1 PKM PLAAT3 PLAAT4 PLAT PLAU PLAUR PLEK2 PLIN2 PLIN3 PLK1 PLK2 PLOD2 PLP2 PLPP2 PLS3 PMAIP1 PMEPA1 PMVK PNN POLD2 POLDIP2 POLE3 POLE4 POLR1D POLR1F POLR2E POLR2G POLR2H POLR2I POLR2J POLR2K POLR2L POLR3K POMP PON2 POP5 POP7 PPA1 PPA2 PPDPF PPIA PPIB PPIC PPIF PPIG PPIH PPM1G PPP1CA PPP1CC PPP1R14A PPP1R14B PPP2CA PPP2R1A PPP4C PQBP1 PRC1 PRDX1 PRDX2 PRDX3 PRDX4 PRDX5 PRDX6 PRELID1 PRELID3B PRKDC PRMT1 PROCR PRPF31 PRPF40A PRPS1 PRR11 PRR13 PRRC2C PRSS23 PSAP PSAT1 PSMA1 PSMA2 PSMA3 PSMA4 PSMA5 PSMA7 PSMB1 PSMB2 PSMB3 PSMB4 PSMB5 PSMB6 PSMB7 PSMB8 PSMB9 PSMC2 PSMC3 PSMC4 PSMC5 PSMC6 PSMD1 PSMD11 PSMD12 PSMD13 PSMD14 PSMD2 PSMD3 PSMD4 PSMD6 PSMD7 PSMD8 PSME1 PSME2 PSMF1 PSMG1 PSMG3 PSMG4 PTBP1 PTGES2 PTGES3 PTGR1 PTMA PTMS PTP4A2 PTTG1 PTTG1IP PUF60 PWP1 PYURF QSOX1 RAB10 RAB13 RAB1A RAB2A RAB32 RAB34 RAB5C RAB5IF RAB7A RABAC1 RABEP1 RAC1 RACK1 RAD21 RAD23A RAD23B RALA RALBP1 RALY RAMP1 RAN RANBP1 RARS1 RBBP7 RBCK1 RBIS RBM17 RBM25 RBM3 RBM39 RBM42 RBM8A RBMX RBX1 RCN1 RDX REEP5 RER1 REX1BD REXO2 RFC4 RGS10 RHEB RHOA RHOBTB3 RHOC RHOD RNASEH2A RNASEH2C RNF114 RNF145 RNF181 RNF7 RNH1 RNPS1 ROMO1 RPA3 RPF2 RPL10 RPL10A RPL11 RPL12 RPL13 RPL13A RPL14 RPL15 RPL18 RPL18A RPL19 RPL22 RPL22L1 RPL23 RPL23A RPL24 RPL26 RPL26L1 RPL27 RPL27A RPL28 RPL29 RPL3 RPL30 RPL31 RPL32 RPL34 RPL35 RPL35A RPL36 RPL36AL RPL37 RPL37A RPL38 RPL39 RPL39L RPL4 RPL41 RPL5 RPL6 RPL7 RPL7A RPL8 RPL9 RPLP0 RPLP1 RPLP2 RPN2 RPS10 RPS11 RPS12 RPS13 RPS14 RPS15 RPS15A RPS16 RPS17 RPS18 RPS19 RPS19BP1 RPS2 RPS20 RPS21 RPS23 RPS24 RPS25 RPS27 RPS27A RPS27L RPS28 RPS29 RPS3 RPS3A RPS4X RPS5 RPS6 RPS6KB2 RPS7 RPS8 RPS9 RPSA RRAD RRBP1 RRM2 RRP7A RRS1 RSL1D1 RSL24D1 RSPO3 RTCB RTF2 RTN3 RTN4 RTRAF RUVBL1 RUVBL2 RWDD1 S100A10 S100A11 S100A13 S100A16 S100A2 S100A4 S100A6 S100A8 S100A9 SAA1 SAA2 SAC3D1 SACK1D SAP18 SAR1A SARAF SARS1 SAT1 SBDS SCAND1 SDCBP SDF2L1 SDHA SDHB SDHC SDHD SEC11A SEC61B SEC61G SEC62 SELENOF SELENOH SELENOM SELENOW SEM1 SEPTIN2 SEPTIN7 SERBP1 SERF2 SERP1 SERPINE1 SERPINE2 SERPINH1 SET SF1 SF3B1 SF3B2 SF3B4 SF3B5 SF3B6 SFN SFPQ SFT2D1 SFTA2 SGO2 SH3BGRL3 SH3GLB1 SH3KBP1 SIVA1 SKA2 SKP1 SLBP SLC16A3 SLC25A11 SLC25A3 SLC25A39 SLC25A5 SLC25A6 SLC2A1 SLC39A1 SLC39A3 SLC39A4 SLC3A2 SLC7A11 SLC7A5 SLIRP SLPI SLTM SLX9 SMAGP SMARCA4 SMC2 SMC3 SMC4 SMIM10L1 SMIM15 SMIM26 SMS SNAPC1 SNF8 SNRNP25 SNRNP70 SNRPA1 SNRPB SNRPB2 SNRPC SNRPD1 SNRPD2 SNRPD3 SNRPE SNRPF SNRPG SNU13 SNW1 SNX3 SNX6 SOD1 SON SOX4 SPARC SPATS2L SPCS1 SPCS3 SPDL1 SPINT2 SPRR2F SPTBN1 SPTSSA SQSTM1 SRA1 SRI SRM SRP14 SRP19 SRP72 SRP9 SRRM1 SRRM2 SRSF1 SRSF11 SRSF2 SRSF3 SRSF5 SRSF7 SRSF9 SSB SSBP1 SSNA1 SSR2 SSR3 SSR4 SSRP1 SSU72 ST13 STC2 STIP1 STK17A STMN1 STMP1 STOML2 STRAP STUB1 SUB1 SUCLG1 SUMF2 SUMO1 SUMO2 SUMO3 SUPT16H SUPT4H1 SURF2 SYAP1 SYNCRIP TACC3 TACSTD2 TAF1D TAF7 TAF9 TAGLN TAGLN2 TALDO1 TARS1 TAX1BP1 TAX1BP3 TBCA TBCB TBK1 TBL1XR1 TCEAL4 TCEAL9 TCF25 TCP1 TFAM TFG TGFBI TGM2 THBS1 THOC7 THRAP3 TIMCC TIMM10 TIMM13 TIMM17A TIMM44 TIMM50 TIMM8A TIMM8B TIMM9 TIMP1 TJP1 TK1 TKT TM4SF1 TMA7 TMBIM6 TMCO1 TMED10 TMED2 TMED3 TMED9 TMEM106C TMEM11 TMEM123 TMEM126B TMEM134 TMEM141 TMEM147 TMEM14A TMEM14B TMEM14C TMEM160 TMEM167A TMEM205 TMEM208 TMEM230 TMEM256 TMEM258 TMEM59 TMEM70 TMOD3 TMPO TMSB10 TMSB4X TNFAIP2 TNFRSF12A TNFRSF1A TNIP1 TNNT1 TOMM20 TOMM22 TOMM40 TOMM7 TOP1 TOP2A TP53I3 TPD52 TPI1 TPM1 TPM3 TPM4 TPR TPRKB TPT1 TPX2 TRA2B TRAM1 TRAP1 TRAPPC1 TRAPPC2L TRAPPC4 TRIM28 TRIP6 TRIR TRMT112 TSC22D1 TSEN34 TSFM TSPAN4 TSPO TSR1 TSR3 TTC1 TUBA1A TUBA1B TUBA1C TUBA4A TUBB TUBB4B TUBB6 TUBG1 TUFM TXN TXN2 TXNDC17 TXNIP TXNL1 TXNL4A TXNRD1 TYMS TYW3 U2SURP UAP1 UBA52 UBB UBC UBE2A UBE2C UBE2D2 UBE2D3 UBE2E3 UBE2H UBE2I UBE2K UBE2N UBE2S UBE2T UBE2V2 UBL5 UBXN1 UBXN4 UCHL1 UCHL3 UFC1 UFD1 UGCG UGDH UGP2 UPF3B UPP1 UQCC2 UQCC3 UQCC5 UQCR10 UQCR11 UQCRB UQCRC1 UQCRC2 UQCRFS1 UQCRH UQCRHL UQCRQ UROD USP1 UXT VAMP5 VAMP8 VAPA VBP1 VCAN VCP VDAC1 VDAC3 VGF VIM VKORC1 VMA21 VMP1 VOPP1 VPS29 VPS35 VTI1B WDR1 WDR43 WDR74 WDR83OS WFDC2 XAGE1B XPO1 XRCC5 XRCC6 XRN2 YBX1 YBX3 YDJC YIF1A YWHAB YWHAE YWHAH YWHAQ YWHAZ YY1 ZC3H15 ZCRB1 ZDHHC12 ZDHHC24 ZFAND1 ZFAND5 ZFP36L1 ZNF114 ZNF593 ZNF706 ZNF880 ZNHIT1 ZNRD2 ZRANB2 ZWINT ZYX
Column: 41467_2025_57157_MOESM4_ESM.xlsx-scmixology_loading-sciRED_loading_scMixology_dataset_-_30_factors_Figure_S3

Paper: PMC11846867 (part 2 of 3)
